Paper: PMC5951856 (part 3 of 6)
Source: Rummagene, which extracts columns of genes from supplementary tables. Genes are given as human symbols even where the study used another organism, and not in the table's order.

Column: 41467_2018_4008_MOESM3_ESM.xlsx-17-Gene
Caption: characterize SeC, we performed whole-exome sequencing and selected transcriptome analysis on a cohort of 3**2**  Supplementary Dataset 2
Genes (1952): A1CF, A2M, AADACL3, ABCA13, ABCA2, ABCA3, ABCA4, ABCA7, ABCB5, ABCC10, ABCD1, ABI3, ABL1, ABO, ABTB2, ACACA, ACACB, ACADL, ACAP3, ACP4, ACSF3, ACTA2, ACTB, ACTL9, ACTN3, ACTR1B, ADAM10, ADAMTS13, ADAMTS17, ADAMTS5, ADAMTS7, ADAMTSL1, ADARB1, ADARB2, ADCY3, ADCY8, ADD2, ADGB, ADGRA1, ADGRB1, ADGRB2, ADGRB3, ADGRG1, ADORA2A, AFAP1L1, AFDN, AFM, AGAP1, AGAP6, AGBL5, AGL, AGPAT5, AGR3, AGXT2, AHDC1, AHI1, AIM2, AIMP2, AK1, AK5, AK6, AKAP13, AKAP7, AKAP8L, ALCAM, ALDH1L2, ALDH3B1, ALDH4A1, ALDH5A1, ALG8, ALOX12, ALOX15, ALPG, ALS2, ALS2CL, AMDHD2, ANAPC2, ANAPC7, ANGPT2, ANGPTL7, ANK1, ANK2, ANKDD1B, ANKHD1, ANKIB1, ANKK1, ANKLE1, ANKMY1, ANKRD11, ANKRD12, ANKRD13B, ANKRD17, ANKRD30A, ANKRD34C, ANKRD36, ANKRD36B, ANKRD36C, ANKS1B, ANO10, ANO3, ANO8, ANO9, ANTXR2, ANTXRL, ANXA11, ANXA13, AOC3, AOPEP, AP2A2, AP2B1, AP3B1, AP3M1, AP3S1, AP5B1, AP5S1, APMAP, APOB, APOD, APOL6, APPL2, ARB2A, ARFGEF2, ARFIP2, ARHGAP20, ARHGAP31, ARHGAP32, ARHGAP33, ARHGAP39, ARHGAP44, ARHGAP45, ARHGDIG, ARHGEF10L, ARHGEF15, ARHGEF3, ARID1B, ARID2, ARIH1, ARIH2, ARL9, ARMC8, ARMC9, ARPIN-AP3S2, ARSI, ART3, ASAH1, ASAP2, ASB3, ASCC3, ASGR2, ASPDH, ASPH, ASPHD2, ATAD2, ATF5, ATG10, ATG2A, ATG2B, ATG5, ATG7, ATIC, ATN1, ATOH8, ATOSA, ATP4A, ATP5F1C, ATP5PF, ATP6V1E1, ATP6V1H, ATP8A2, ATP8B4, ATR, ATXN1, ATXN2, ATXN2L, ATXN7L1, AURKC, AVIL, AVPR1A, AXIN2, BAIAP2, BAIAP2L1, BAZ2A, BAZ2B, BBS2, BBS9, BBX, BCAN, BCAR1, BCAS3, BCAT1, BCL11A, BCL11B, BCL6, BCL6B, BCL9, BCLAF1, BDKRB1, BFAR, BICRA, BLTP1, BLTP2, BMP8A, BMPR2, BOD1L1, BPIFB2, BRCA2, BRD1, BRD9, BRINP2, BRINP3, BRSK2, BTBD9, C11orf24, C12orf43, C1GALT1, C2CD3, C2orf81, C3, C3orf62, C5AR1, C5orf47, C6, C6orf62, C8orf82, CA11, CA8, CABYR, CACFD1, CACNA1D, CACNA1H, CACNA1I, CACNB4, CACNG7, CACUL1, CAD, CADM4, CADPS2, CALCA, CALD1, CALR3, CAMK1, CAMK1G, CAMK2B, CAPN3, CARD10, CASP10, CASZ1, CAT, CATSPER1, CATSPERE, CBR4, CCDC102B, CCDC138, CCDC141, CCDC146, CCDC148, CCDC149, CCDC15, CCDC166, CCDC177, CCDC185, CCDC22, CCDC47, CCDC66, CCDC71, CCDC73, CCDC8, CCDC85C, CCDC87, CCDC88B, CCHCR1, CCN5, CCNA1, CCNI2, CCNY, CCSER1, CD19, CD44, CD5L, CD86, CDC40, CDC42BPB, CDCA3, CDCA7, CDCA7L, CDH18, CDH23, CDH24, CDH26, CDIN1, CDK10, CDK11B, CDK12, CELF2, CELF3, CELSR1, CELSR2, CEMIP2, CENPE, CENPF, CENPI, CENPV, CEP131, CEP152, CEP162, CEP250, CEP290, CEP295NL, CEP350, CEP57, CEP63, CEP85L, CES5A, CFAP157, CFAP45, CFAP74, CFAP97, CGGBP1, CHD1, CHD4, CHKA, CHMP1A, CHPF2, CHRM3, CHRNA4, CHRNB4, CHST2, CHTF18, CIB2, CIC, CIITA, CIRBP, CIT, CITED1, CKAP2, CKAP2L, CKLF-CMTM1, CLCF1, CLCN5, CLDN14, CLDN22, CLIC5, CLINT1, CLIP1, CLIP4, CLK3, CLSTN1, CLTC, CLTCL1, CLUH, CMC1, CMIP, CMSS1, CNBP, CNGA2, CNTNAP5, COA7, COL11A1, COL19A1, COL22A1, COL28A1, COL4A1, COL4A3, COL4A4, COL4A5, COL5A1, COL5A2, COL6A1, COL6A2, COL6A5, COLGALT1, COLGALT2, COMT, COPG1, COPS7A, COQ6, CORO2A, COX6B1, CPAMD8, CPEB1, CPEB3, CPLANE1, CPNE7, CPO, CPS1, CPSF4L, CPT1A, CPT2, CPZ, CRACD, CREBBP, CREBRF, CRELD1, CRMP1, CROCC, CRTAC1, CRTAM, CSNK1D, CSNK1E, CSNK1G2, CSNK1G3, CSPG4, CSPP1, CST5, CSTA, CTDP1, CTNNA2, CTNND1, CTNND2, CTNS, CTPS1, CTSA, CTTN, CTTNBP2, CTU1, CUBN, CUL9, CUX1, CUX2, CWF19L2, CYFIP1, CYFIP2, CYP21A2, CYP27C1, CYP2C9, CYP2D6, CYP4V2, DAAM1, DAB2IP, DALRD3, DARS2, DAZAP1, DCAF10, DCAF4, DCAKD, DCC, DCDC2B, DCDC2C, DCP1A, DCP1B, DCTN2, DDB1, DDC, DDR2, DDX17, DDX18, DDX41, DDX46, DDX49, DDX50, DDX51, DDX54, DDX60, DDX60L, DECR2, DENND10, DENND4B, DEPDC5, DGKE, DGKI, DHRS11, DHRS12, DHRS2, DHRS7, DHRS7C, DHX58, DHX8, DIABLO, DIDO1, DISP3, DLAT, DLC1, DLG2, DLG4, DLGAP2, DLL3, DLX5, DLX6, DMAP1, DMD, DMRT2, DMRTB1, DMTF1, DMWD, DMXL1, DMXL2, DNAAF10, DNAAF5, DNAH10, DNAH12, DNAH14, DNAH17, DNAH6, DNAH7, DNAH9, DNAI7, DNAJB11, DNASE1, DNASE2B, DNHD1, DNMT3A, DNPEP, DOCK10, DOCK4, DOCK9, DOHH, DOT1L, DPF1, DPH6, DPP6, DPYD, DPYSL3, DPYSL4, DRC4, DRC5, DRD5, DRG1, DROSHA, DSCAML1, DSN1, DTNB, DTX3, DUOX1, DUSP8, DYNC1H1, DYNC2H1, DYNLT4, DYRK2, DYRK4, DYSF, DYTN, EAF2, EBF1, EBF3, ECEL1, ECHDC2, ECM1, ECT2, EDEM3, EEF2K, EFCAB5, EFCAB6, EFHB, EGF, EGFLAM, EGFR, EHBP1L1, EHD4, EIF2A, EIF2B1, EIF2B3, EIF4ENIF1, EIF4G3, EIF5, EIPR1, ELAVL3, ELAVL4, ELF3, ELFN2, ELK3, ELOB, EME2, EML1, EML3, EML4, ENPP3, ENTREP1, EP400, EPB41L3, EPB41L5, EPG5, EPHA1, EPHA2, EPHA5, EPHB1, EPN2, EPPK1, EPS15L1, EPS8, ERAP2, ERAS, ERBB2, ERBB4, ERCC6L2, ERI3, ERICH1, ERICH3, ERLIN2, ERMARD, ERMP1, ERO1A, ESM1, ESPNL, ESRP1, ESYT3, ETV4, EVC, EVPL, EVPLL, EXOC5, EYS, EZH2, F8, FA2H, FADS6, FAHD1, FAM110C, FAM13A, FAM174C, FAM177A1, FAM184B, FAM194C, FAM222B, FAM228B, FAM229B, FAM3D, FAM76A, FANCD2, FARP2, FARSA, FAT1, FAT3, FBH1, FBN1, FBN2, FBRSL1, FBXL22, FBXL7, FBXO2, FBXO22, FBXW8, FCGBP, FCHSD2, FDXR, FERRY3, FGD2, FGF14, FGFR2, FGFRL1, FHAD1, FHIP2B, FIG4, FIP1L1, FITM1, FLCN, FLT1, FMN1, FMO5, FNBP1L, FOXA1, FOXD1, FOXH1, FOXL1, FOXO1, FRAS1, FREM1, FRG2, FRMD1, FRMPD1, FRRS1L, FRS2, FRS3, FRYL, FSD1L, FSTL5, FUBP1, FXN, FYRD1, FYTTD1, FZD8, GAB1, GAB2, GABRA5, GALE, GALNT17, GALNT2, GALNT5, GARIN3, GAS2, GAS6, GATD1, GCLC, GCN1, GDAP2, GDNF, GDPGP1, GFAP, GFM1, GFM2, GFUS, GGA1, GGT5, GIGYF1, GIGYF2, GIT2, GJA8, GJB5, GLB1, GMIP, GNAO1, GNAS, GNPDA2, GOLGA8S, GOLGA8T, GOLGB1, GON4L, GOT2, GPAM, GPATCH1, GPC2, GPD1L, GPN3, GPNMB, GPR132, GPR153, GPR22, GPR26, GPR82, GPSM1, GPT2, GRAMD1C, GRHL1, GRIA1, GRIN2B, GRIN2C, GRIN2D, GRK5, GRM7, GRN, GSDME, GSK3B, GTF2F2, GTF2H1, GTF2IRD1, GTF3C2, GTPBP8, GTSF1, GUCY1A2, GYS1, GZF1, H3C6, HAPLN4, HAUS1, HCFC2, HDAC3, HDAC8, HDAC9, HDGFL1, HDGFL2, HEATR1, HEATR3, HECW1, HELZ2, HERC1, HERC2, HERC3, HERC4, HFM1, HGFAC, HIC1, HIP1, HIP1R, HLA-DQB1, HMCN1, HMCN2, HNRNPK, HNRNPUL1, HOXA3, HOXB6, HR, HRAS, HRH4, HSDL1, HSDL2, HSPA14, HSPBAP1, HTR2B, HTT, HYDIN, IARS1, IARS2, ICE1, ICOSLG, IDE, IDI2, IFITM10, IFITM3, IFNGR1, IFT140, IFT80, IGF1R, IGF2R, IGFN1, IGSF23, IGSF5, IKBKB, IL12RB1, IL17F, IL17RB, IL17RC, IL19, IL1RAP, IL21R, IL26, IL33, IL6ST, ILRUN, IMPA2, INF2, ING1, INPP5E, INS-IGF2, INTS6L, INTS9, IPO11, IPO13, IPO4, IPO9, IQCN, IQSEC3, IRF5, IRGQ, IRS1, IRS2, IRX4, IRX5, ITGA11, ITGA5, ITGA6, ITGAD, ITGB3, ITGB4, ITGB5, ITPR1, ITPR3, IWS1, IZUMO1, JADE2, JAK1, JAK2, JAKMIP2, JHY, JMJD4, JMJD6, JMJD7-PLA2G4B, JPH2, KANK1, KARS1, KATNIP, KCNC4, KCND2, KCNF1, KCNG2, KCNH6, KCNH7, KCNJ14, KCNK13, KCNK2, KCNMB3, KCNN3, KCNS1, KCNS3, KCNU1, KCTD11, KCTD15, KCTD3, KDELR2, KDM3B, KDM4B, KDM8, KEL, KHDC1, KHK, KIAA0408, KIAA1549, KIAA2012, KIF13A, KIF14, KIF1A, KIF21A, KIF26B, KIF27, KIF7, KIFC3, KIT, KIZ, KLC1, KLF15, KLF17, KLHL11, KLHL17, KLHL18, KLK15, KMO, KMT2C, KMT2D, KMT5B, KNTC1, KPNA4, KREMEN1, KRT12, KRT13, KRT28, KRT39, KRT79, KRT81, KRT9, KRTAP25-1, KTN1, L3MBTL2, L3MBTL4, LAMA4, LAMA5, LAMB3, LAMP1, LAPTM5, LARP4B, LARS1, LCLAT1, LCP1, LDAH, LDHAL6B, LEAP2, LEUTX, LIG1, LIMS1, LINGO1, LIPE, LMAN1L, LMO7, LONP1, LOXHD1, LOXL3, LPAR3, LPIN1, LPO, LRCH2, LRCH3, LRFN1, LRFN2, LRP1, LRP1B, LRP3, LRPAP1, LRRC14B, LRRC36, LRRC41, LRRC43, LRRC45, LRRC49, LRRC4C, LRRC66, LRRFIP2, LRTM3, LTA4H, LTBP3, LUC7L, LUC7L3, MACF1, MADD, MAEA, MAFG, MAG, MAGEC1, MAGI1, MALRD1, MAMDC4, MAN2A1, MAP1S, MAP3K12, MAP3K13, MAP3K15, MAP3K20, MAP6, MAP7, MAP9, MAPDA, MAPK11, MAPK12, MAPK8IP3, MAPKAPK3, MAPRE2, MARK4, MAST4, MATN2, MATR3, MAU2, MBD3, MBNL3, MBP, MCCC1, MCOLN1, MCTP2, MDFIC, ME2, MED12L, MED13, MED13L, MED14, MED16, MED23, MEF2B, MEF2C, MEGF6, MELK, MEOX1, METTL13, MFSD6, MGAT4C, MGAT5, MIA2, MIB2, MICAL3, MINDY3, MINDY4, MIPEP, MKI67, MKNK2, MLH1, MLIP, MLLT10, MMP1, MMP2, MMP7, MMP8, MMRN2, MOK, MORC1, MOSMO, MPHOSPH10, MPP2, MPRIP, MRGPRE, MROH7, MROH9, MRPL18, MRPS31, MSH6, MSRB2, MTA3, MTCL3, MTF2, MTFMT, MTHFD2L, MTMR1, MTNR1A, MTNR1B, MTOR, MTPAP, MTR, MUC16, MUC17, MUC19, MUC5B, MX1, MYH14, MYH15, MYH3, MYH4, MYH7, MYH9, MYL6B, MYO10, MYO7A, MYOM2, MYPN, MYRFL, MYT1L, MYZAP, N4BP2, NAA25, NAA60, NAALADL1, NACC1, NADK, NAIP, NAPRT, NAV2, NBPF15, NBPF20, NCAPG, NCBP3, NDC1, NDRG2, NDUFA10, NDUFAF1, NDUFAF8, NECTIN2, NECTIN3, NEFL, NEK8, NELL1, NEO1, NFATC2, NFIA, NFIB, NGEF, NGLY1, NHLRC2, NHSL1, NIBAN1, NICN1, NID2, NINL, NIPBL, NISCH, NKAPD1, NKPD1, NKX1-2, NLGN4X, NLRP2, NLRP5, NNT, NOC3L, NOL6, NONO, NOP14, NOTCH1, NOTCH2, NOTUM, NOVA1, NOXA1, NOXO1, NPAS2, NPIPB8, NPS, NPSR1, NPY1R, NR2F1, NR4A1, NR4A3, NRDC, NRG1, NRG3, NRK, NRXN1, NRXN3, NSD1, NT5C1B-RDH14, NTN4, NTN5, NUAK2, NUBP2, NUFIP1, NUP210, NUP210L, NUP35, NUP37, NUP50, NUP58, NUP98, NUTM2B, NXPE1, OAS1, OAT, OBSCN, OC90, OCSTAMP, ODF2, OFD1, OGDH, OPA1, OPA3, OPCML, OPLAH, OPRM1, OR1S2, OR2A7, OR2B11, OR2G2, OR56A1, OR8J1, OR8J3, OSBPL2, OSBPL7, OSR2, OTOF, OTOL1, OTUD6A, OTUD7B, P3H1, P4HTM, PACSIN1, PACSIN2, PADI2, PAIP1, PALD1, PALLD, PALM, PALS1, PAPOLA, PAQR9, PARD6G, PARP1, PARP4, PARP8, PATJ, PATL2, PAWR, PAX5, PAXBP1, PCBD1, PCDH15, PCDH17, PCDH7, PCDH9, PCDHA1, PCDHA8, PCDHA9, PCDHB1, PCDHGA7, PCDHGA8, PCED1A, PCF11, PCGF3, PCID2, PCK2, PCNT, PCSK4, PDCD11, PDCD7, PDE1A, PDE1C, PDE2A, PDE4D, PDE6B, PDE6D, PDE6G, PDILT, PDXDC1, PDZD2, PDZD4, PDZRN4, PEAK1, PEBP4, PER1, PEX1, PFKFB2, PGAM5, PGD, PHACTR1, PHACTR4, PHC3, PHETA1, PHF14, PHF19, PHF8, PHIP, PHKB, PHKG1, PHLDB2, PHRF1, PI4K2A, PI4KB, PIEZO1, PIEZO2, PIGO, PIM1, PIP5K1C, PIWIL1, PKD1, PKD1L1, PKDREJ, PKHD1, PLAA, PLCB2, PLCB4, PLCZ1, PLD1, PLEKHA7, PLEKHG3, PLEKHH1, PLEKHH3, PLK1, PLK4, PLLP, PLXNA1, PLXNB1, PLXNB2, PLXNC1, PMPCA, PNKP, PNLIP, PNN, PNP, PNPLA7, POC1B, POGLUT2, POLE, POLQ, POLR2A, POLR2B, POLR3A, POMP, POT1, POTEG, POU2F2, PPAN-P2RY11, PPEF1, PPFIA1, PPM1A, PPM1B, PPM1J, PPP1R12B, PPP1R13L, PPP1R16A, PPP1R3A, PPP2R5A, PPP2R5C, PPP4R4, PPT1, PPWD1, PRAG1, PRDM8, PRG4, PRH1, PRKCD, PRKDC, PRKN, PRM3, PROCR, PROSER2, PROX1, PRPSAP2, PRR12, PRR36, PRRC2B, PRRC2C, PRSS53, PRSS54, PRX, PSIP1, PSMA3, PTBP1, PTCD3, PTGER3, PTGES, PTGR3, PTPN13, PTPN21, PTPN3, PTPRA, PTPRB, PTPRC, PTPRH, PTPRK, PTPRN2, PTPRO, PTPRS, PUF60, PWWP2A, PWWP2B, PXDC1, PXMP2, PXN, PZP, QPRT, QSOX1, RAB11FIP2, RAB24, RAB28, RAB35, RAB3GAP1, RAB44, RABEP2, RABGAP1L, RAC3, RAD51D, RAD54L, RADIL, RAI1, RALGAPA1, RAMP1, RANBP2, RAPGEF3, RASAL2, RASGEF1C, RAX, RB1, RBBP6, RBFOX2, RBM12B, RBM19, RBM26, RBM33, RBMXL3, RBP1, RDX, RELB, RELCH, REPIN1, RERE, RESF1, RET, RETREG1, REV3L, RGS20, RGS3, RGS9, RHBDD1, RHPN1, RIC8B, RICTOR, RIMS2, RIOX1, RIPOR2, RIPOR3, RLBP1, RNASE3, RNF123, RNF166, RNF170, RNF2, RNF213, ROBO1, ROBO3, RORC, RP1L1, RPAP3, RPE65, RPL12, RPL13A, RPL21, RPL4, RPS6KB1, RRAGC, RRAS, RRAS2, RREB1, RRP9, RSPO2, RTF2, RTN1, RTP5, RTTN, RUFY3, RWDD2A, RXRA, RYR1, RYR3, SACS, SAMD4B, SAMD9, SAMM50, SARAF, SARDH, SART3, SASH1, SBNO2, SCG5, SCML2, SCN1A, SCN1B, SCN4A, SCN7A, SCN9A, SCRIB, SCT, SDC1, SDCCAG8, SDK1, SDR16C5, SEC14L1, SEC16A, SEL1L, SELENON, SELENOO, SELENOT, SEMA3F, SEMA4A, SEMA6D, SEPTIN9, SERHL2, SERPINB5, SERPINB6, SERPINB7, SERPINE2, SERPINH1, SET, SETD1B, SETD3, SETD5, SETDB1, SETSIP, SF3B3, SFMBT2, SFRP4, SFTPC, SFXN1, SFXN5, SGCE, SGIP1, SGPP2, SGSH, SH2D3A, SH2D7, SH3BGRL, SH3GLB2, SH3KBP1, SH3PXD2B, SHANK2, SHMT1, SHROOM3, SIGIRR, SIGLEC15, SIRT1, SIRT4, SIX1, SKA2, SLC10A5, SLC12A1, SLC12A6, SLC13A4, SLC16A3, SLC16A8, SLC16A9, SLC17A7, SLC18A3, SLC22A11, SLC25A18, SLC25A26, SLC27A5, SLC2A14, SLC2A7, SLC35C1, SLC35D3, SLC35E2B, SLC35F5, SLC35G4, SLC37A1, SLC38A10, SLC39A9, SLC44A3, SLC45A4, SLC4A3, SLC4A4, SLC5A11, SLC60A2, SLC6A16, SLC7A1, SLC7A13, SLC7A14, SLC8B1, SLCO1A2, SLCO3A1, SLF2, SLIT1, SLITRK3, SMAD9, SMARCA2, SMARCA5, SMARCAD1, SMARCB1, SMARCD1, SMG1, SMOC2, SMPD4, SMURF2, SMYD1, SMYD3, SNED1, SNRNP35, SNRPA, SNRPA1, SNRPN, SNTG2, SNX1, SNX17, SNX22, SNX29, SNX9, SOCS1, SOD3, SORBS1, SORCS2, SOX3, SPAG17, SPAM1, SPATA13, SPATA3, SPATA31D1, SPATA31E1, SPATS2, SPDYC, SPEG, SPHK2, SPICE1, SPIDR, SPINK4, SPNS3, SPON1, SPPL2C, SPRED3, SPSB4, SPTAN1, SPTBN4, SPTBN5, SRCAP, SRCIN1, SREBF1, SRMS, SRPK2, SRRM1, SRRM2, SRRT, SSBP4, SSUH2, ST18, ST3GAL5, ST6GALNAC4, STAB1, STAMBPL1, STAP1, STAP2, STARD9, STAT4, STC2, STEAP2, STEAP3, STIM2, STK11IP, STK3, STKLD1, STMN1, STMN3, STMND1, STOM, STON2, STOX2, STRBP, STRIP1, STRIP2, STX1B, STXBP5, SUCLG2, SULT1A2, SUPT5H, SURF4, SURF6, SUSD2, SV2A, SVEP1, SVIL, SYCP2L, SYN2, SYNGR4, SYNPO, SYNPO2, SYNPO2L, SYNRG, SYT12, SYT2, TAAR8, TACC2, TADA1, TAF1C, TAFA5, TANK, TAOK3, TARBP2, TARM1, TATDN1, TAX1BP1, TBC1D1, TBC1D24, TBC1D32, TBC1D9, TBPL1, TBX4, TBX6, TCAIM, TCERG1, TCF4, TCP11L2, TDRD3, TEAD1, TECTA, TEKT2, TEKT4, TENT4A, TERF2IP, TERT, TET2, TET3, TEX9, TFAP4, TFIP11, TGIF1, TGM2, TGM5, THG1L, THRA, THSD4, THSD7A, THYN1, TIMM44, TINF2, TIPRL, TLE3, TLL1, TLN2, TLR9, TM9SF4, TMC6, TMCC3, TMEM115, TMEM143, TMEM150B, TMEM158, TMEM175, TMEM183A, TMEM184C, TMEM231, TMEM245, TMEM26, TMEM50A, TMEM87A, TMOD1, TMPPE, TMPRSS13, TMX3, TNC, TNFAIP8L2-SCNM1, TNFRSF10D, TNFRSF12A, TNFRSF13B, TNFRSF14, TNFSF8, TNN, TNPO2, TNRC18, TOGARAM2, TOP2A, TOP2B, TOP3A, TOR4A, TPCN1, TPGS2, TPM1, TRAIP, TRAK1, TRAM2, TRAP1, TRAPPC10, TRAPPC12, TRAPPC13, TRAPPC14, TRAPPC5, TRARG1, TREX2, TRIM23, TRIM41, TRIM46, TRIM47, TRIM56, TRIM67, TRIM9, TRIP13, TRMT1, TRPA1, TRPC4AP, TRPM1, TRPM3, TRPM4, TRPM5, TRPV4, TRPV6, TSC2, TSKU, TSLIG1, TSNARE1, TSPAN1, TSPAN10, TSPY2, TSPY4, TSPYL4, TTBK2, TTC14, TTC33, TTC39A, TTN, TTYH1, TUB, TUBB3, TUBGCP2, TUBGCP6, TUT1, TYR, UBC, UBE4A, UBE4B, UBFD1, UBR2, UBR3, UBR4, UBR5, UCKL1, UHRF1, UMODL1, UNC13C, UNC13D, UNC5CL, UNC79, UQCC3, URB1, URM1, USE1, USF1, USP10, USP12, USP16, USP20, USP24, USP33, USP34, USP36, USP42, USP44, USP47, USP49, USP5, USP6, USP9Y, UTP11, UTP18, UTY, UVRAG, VAX1, VIPR2, VLDLR, VPS13C, VPS37B, VPS4A, VSIG4, VWA8, VWDE, WAC, WDFY2, WDFY3, WDFY4, WDHD1, WDR11, WDR19, WDR27, WDR36, WDR5, WDR6, WDR70, WDR86, WDR90, WIPI1, WNK2, WNT3A, WNT7B, WRAP73, WTIP, WWC3, WWP2, XAB2, XIRP1, XKR4, XPC, XPO5, XXYLT1, YBX1, YEATS2, YJEFN3, YKT6, YTHDF3, YWHAE, ZAR1, ZBTB18, ZBTB20, ZBTB37, ZBTB45, ZBTB46, ZBTB7A, ZBTB7B, ZFC3H1, ZFHX2, ZFHX3, ZFP36L2, ZFR2, ZFTRAF1, ZFYVE26, ZFYVE28, ZHX3, ZKSCAN7, ZMAT1, ZMYND19, ZNF114, ZNF142, ZNF195, ZNF219, ZNF232, ZNF236, ZNF254, ZNF257, ZNF292, ZNF3, ZNF316, ZNF317, ZNF324, ZNF341, ZNF385B, ZNF394, ZNF407, ZNF414, ZNF423, ZNF43, ZNF441, ZNF443, ZNF467, ZNF493, ZNF512B, ZNF517, ZNF526, ZNF550, ZNF561, ZNF579, ZNF583, ZNF585B, ZNF599, ZNF600, ZNF609, ZNF616, ZNF627, ZNF638, ZNF662, ZNF678, ZNF679, ZNF687, ZNF710, ZNF714, ZNF729, ZNF735, ZNF738, ZNF774, ZNF778, ZNF793, ZNF804A, ZNF841, ZNF879, ZNFX1, ZNG1B, ZNRF3, ZRANB3, ZRSR2, ZSCAN1, ZSWIM5, ZSWIM9, ZZEF1
